Paper: PMC6598621
Source: Rummagene, which extracts columns of genes from supplementary tables. Genes are given as human symbols even where the study used another organism, and not in the table's order.

Column: Table_8.XLSX-Sheet1-Unnamed_1
Caption: (Table 5). Through the application of dN/dS substitution ratio ω (see Material and Methods; **Supplementary Table 8**)  Click here for additional data file
Genes (11): ADAM17, ARG2, EFEMP1, EGLN1, EHHADH, EPAS1, KLF6, NFE2L2, NOTCH4, RBPJ, SF3B1

Column: fgene-10-00586.nxml--Gene_symbol
Caption: Solute carrier 36 A1 (SLC36A1), is also improved in VicPac3.1 as compared to VicPac2 (**Table 7**)  Select mammalian coat color genes in VicPac3.1MC1RTYRP1DCTPMELKITKITLGSLC36A1
Genes (7): DCT, KIT, KITLG, MC1R, PMEL, SLC36A1, TYRP1
